Paper: PMC10711807
Gene lists read by software from the paper's tables and supplementary files (Rummagene). Names were converted to human gene symbols, whatever the organism studied; row order is not kept.

Column: JCB_202302081_TableS1.xlsx-List_of_BLK_interacting_protein-Gene
Genes (364): SLC25A16 PTPN23 TPM1 CDC20 PRPF19 SLC25A3 BLOC1S3 KRT18 FBLL1 EFHD2 ANXA2 HNRNPH2 SNW1 CAD GET4 MED27 RPS2 CDC34 TSPYL1 PITPNB MAP4 TUBB SFPQ PUSL1 MMACHC PEPD MYH9 TPGS2 HSP90AB1 HSPA1B COX15 TRADD CFAP410 CDCA8 GNB4 MELK PHGDH MAPRE1 DDX5 MTHFD2 ALKBH4 RNASEH2A WDR82 PPIE SLC25A40 EEF1G MTX1 MDH1 RDH14 TOMM34 HOXC9 MRPL39 MFN2 TUBB2A PRSS3 WSCD2 VPS37B CDK5RAP1 PPP1CC GAPDH POLR2C RPL24 MTCH1 CTU1 EMC2 TUBAL3 ARHGEF39 AIP DNAJC7 RFC5 HNRNPH1 PCBP1 EMD COPE CCT4 ARHGDIA LBR CCT8 PBDC1 LOXHD1 SAMD10 RPA2 EEF1B2 PDLIM1 PKM STAU2 OFD1 TBCB TUFM PPP3CA R3HDM4 ATP5F1C CCNA1 SCAMP3 CCT6A FRG1 NOC2L PPP1CA RCC2 TARDBP CAPZA2 PACSIN3 CCT2 MRPL44 GSTP1 HSPA6 TYMS CENPH STK38 DUSP19 CCT3 ETFA COPS6 FBXL12 DARS1 FAHD2A CWC15 OTUB1 C11orf58 PRPS2 FRMD6 ANXA5 UTP15 GTF2H3 GOLPH3 NEK6 METTL14 SFXN2 VARS1 BIRC6 DOHH PDHB SHC1 CASP3 DDX3X BRCC3 HDAC2 TUBA4A MRPL3 SFXN4 HAX1 OSGEP RBM38 GTF2B HNRNPA0 NONO HSP90AA1 DDX39B GRTP1 IBA57 CSNK1A1 DDX42 PCBP2 TUBB6 ADAM9 CCT7 OTUD6B TBCE NSA2 PPP1R3D FHAD1 ELAVL1 ACTG1 PPP6C CBR1 TPM3 BLK PLXDC1 TUBB4A MAPK9 TUBB4B UBOX5 SRSF1 HSPA8 PRKRA DIMT1 RPUSD3 CPPED1 C1orf35 HSPD1 ANKRD54 ERGIC1 AGK RDH13 CBS TUBA8 MATR3 SUCLG1 SFXN3 CASP14 YDJC RPS6 RPRD1A SHROOM3 UBAC2 DCD RPS3A UBC CRLF3 CDC37 SERBP1 FAF2 GNPDA1 HNRNPA1 ATP5F1A RPL6 HNRNPA2B1 FARSA IRS4 TNKS STX5 GFAP NSUN5 GNB1 ROS1 WDR45B LYZ NDUFA9 SH3GLB2 TUBA1C RPS3 ACTA1 TUBB8 EEF1D EXOSC2 MRPL4 PDCL3 PRPS1 RPF2 VDAC1 MAP1B CAPZA1 SUPT3H RPL7A EIF4G2 SKA3 GNB2 TOLLIP PRDX1 SLC25A4 LDHA UCHL5 DCP2 RITA1 PPA1 STUB1 CCT5 CYB5R3 KPNA2 THOC6 CAPZB PSMF1 PPP4C MLF2 TSEN2 RPRD1B PHB2 CDK18 TSFM LIN37 FLAD1 NOSIP SKIC8 SSR1 MPG MLF1 ISYNA1 CYRIB DDX17 PRKAR2A ENDOG LDHB MAGI1 NTHL1 DDX39A EIF4A1 CFAP298 MYD88 PGP GEMIN2 HNRNPK HSPA9 NECAP2 MLEC EARS2 GNB1L TP53 RPIA NUDT5 PYCR2 NACA AMOT MBD3 TUBA1A METTL9 POLDIP2 RPLP0 TUBA1B IGF2BP1 RPL5 STARD7 PCNA RB1CC1 FBL BSG LRRC59 MDH2 AIMP1 NUP35 SFXN1 ATAD3A STK38L SLC25A11 TPM4 CLTA PPP2CA RACK1 SGF29 SULT1C4 SRM CSNK1E EFHD1 PPA2 HNRNPH3 AURKB PISD EIF3J MRPL1 CASP6 ECI1 VPS4A CDK1 GSTM3 VDAC2 CNOT6 PSMD14 ZC3HAV1L TUBB2B FKBP5 RNF115 GOLPH3L MTARC1 SRSF2 PPP1CB C1QBP CDK5 MPP1 EXOSC3 ALG5 PUM1 CBR3 HCFC1 ACOT8 DSG1 TCP1 CALML5 EIF5 PGAM5 DXO JUP EEF1A2 NSMCE2 VIM PTBP1
